Gene lists read by software from the paper's tables and supplementary files (Rummagene). Names were converted to human gene symbols, whatever the organism studied; row order is not kept.

Genes (73): SERPING1 RPS3 POLR2J EIF2S3 CLEC1B RBM25 LIPM TIMM23 CCT3 HOMER3 YJEFN3 TSPAN7 ATP5MG MYCBP NAA38 POLR3D MICALL2 UBE2L5 GLUD1 CLEC18A EPB41L2 DDX21 CPXM2 TRAM1 MRPS15 PA2G4 NOP16 H2BC11 KNOP1 DVL1 RPS29 FNTB RHPN2 BHMT LY6E RPL31 SDHD CKB UBE2V1 DNAJB11 FILIP1L PBDC1 C17orf58 PSMC4 OSMR TIMM10B SMIM29 CST3 AKAP13 CD59 LGALS1 TNRC18 CHCHD6 NAT14 GGCT TUBB2A SRSF7 CLDN11 H2BC26 NUDT8 ADISSP AHNAK2 PLEKHO2 LHFPL7 ESPN SPINT1 WNK2 FERMT3 MTERF4 GRN TUBB3 NOP2 ANAPC11
Column: develop-150-202070-TableS3.xlsx-Sheet1-Unnamed_1
Caption: Click here for additional data file

Genes (74): H2BC11 LGALS1 SPINT1 RBM25 RPS29 UBE2V1 LY6E RPS3 SRSF7 KNOP1 UBE2L5 TIMM23 RPL31 GGCT ESPN TIMM10B CST3 PBDC1 EPB41L2 CHN2 MYCBP RHPN2 CLEC1B CKB CHCHD6 ATP5MG YJEFN3 OSMR SERPING1 ANAPC11 MRPS15 NAT14 LHFPL7 AKAP13 PA2G4 FNTB DNAJB11 NAA38 AHNAK2 BHMT PSMC4 MICALL2 H2BC26 FERMT3 TNRC18 HOMER3 POLR3D EIF2S3 GRN CPXM2 PLEKHO2 TUBB3 SDHD CD59 SMIM29 TRAM1 MTERF4 WNK2 FILIP1L NOP2 LIPM TSPAN7 GLUD1 NOP16 ADISSP TUBB2A DDX21 CCT3 CLDN11 C17orf58 CLEC18A NUDT8 POLR2J DVL1
Column: develop-150-202070-TableS3.xlsx-Sheet1-Unnamed_2
Caption: Click here for additional data file

Genes (30): CGN CST3 SMIM29 TSC22D1 PEBP1 C17orf58 TRAM1L1 SLC2A14 RPS29 HSPB9 TUBB3 UBE2V1 LY6E NOP2 CHEK1 RPL31 CKB DVL1 SDHD CR1L MICALL2 NPM1 NOP16 UBE2L3 C12orf75 RPS3 EIF2S3 PADI3 HSPA2 WNK2
Column: develop-150-202070-TableS3.xlsx-Sheet1-Unnamed_3
Caption: Click here for additional data file

Genes (56): THBS1 LAMA1 CALM2 FN1 AGRN NCAM1 TIMP2 GNAS ADAM10 PSAP SERPINE2 CCN1 MFGE8 MDK RPS27A RBP4 UBA52 LAMB2 UBB GNAI2 HSP90AA1 RTN4 CALM1 FGF12 NLGN3 LRPAP1 HSP90B1 SEMA6D FGF9 TGFB3 CALR INHBA EGF NLGN1 VTN NUCB2 VEGFD APP JAM3 COL9A3 FGF1 DLL1 ADAM9 TFPI ADAM17 UBC TLN1 PROS1 FABP5 TGM2 GPI PTN COL5A1 TIMP3 SPTAN1 P4HB
Column: develop-150-202070-TableS6.xlsx-autocrine_MG_saline-Column2
Caption: Click here for additional data file

Genes (61): GPR37L1 BMPR1B PTPRS ACVR1 BAMBI CD47 LINGO1 GPC1 SDC1 GPR37 GPR162 CDH10 ITGB8 ADORA1 FGFRL1 LRP1 EDNRA RTN4R CALCR SORT1 ITGA6 FGFR4 MYLK KDR ERBB2 ITGB1 TNFRSF11B VLDLR AMFR ITGA2 NCSTN PLXNB2 NRXN1 SDC2 ITGA3 STRA6 PTPRZ1 RXRA FGFR1 TGFBR1 RIPK1 IGF1R EGFR CACNA1C SORL1 TNFRSF21 SDC3 PLPP6 ITGA1 ERAP1 ITGB5 TYRO3 ADCY8 PDE1C S1PR1 ITGAV CNTNAP1 PTPRA F3 UNC5B NOTCH1
Column: develop-150-202070-TableS6.xlsx-autocrine_MG_saline-Column3
Caption: Click here for additional data file

Genes (57): FN1 HSPG2 FGF12 COL5A1 CCN1 ADAM9 GPI FYN MDK CALM1 INHBA COL6A3 UBB RTN4 AGRN P4HB TGFB3 GNAI2 FGF18 CALM2 SPTAN1 NLGN3 APP NUCB2 TIMP2 RPS27A PROS1 LAMB2 EGF FGF9 NLGN1 TFPI UBA52 LAMA1 HMGB1 JAM3 TGM2 HSP90B1 TLN1 HSP90AA1 ADAM10 DLL1 NCAM1 SERPINE2 PSAP TIMP3 UBC VTN LRPAP1 PTN FGF1 MFGE8 VEGFD TNC ADAM17 SEMA6D FABP5
Column: develop-150-202070-TableS6.xlsx-autocrine_MG_clod_saline-Column2
Caption: Click here for additional data file

Genes (62): THY1 VLDLR NRXN1 CNTN1 ERBB2 KDR BAMBI ERAP1 RXRA SORT1 ADRB2 TNFRSF11B CDH10 TNFRSF21 TGFBR1 RTN4R SDC4 MTNR1B ADORA1 ITGB5 UNC5B ITGA3 TYRO3 FGFR4 ITGA2 S1PR1 SDC3 LRP1 ITGA6 SDC1 CNTNAP1 LINGO1 GPR162 AMFR GPC1 IGF1R ITGAV F3 FGFR1 ACVR1 NOTCH1 MYLK BMPR1B CD47 NCSTN PTPRA PLPP6 CACNA1C SORL1 ITGB1 ADCY8 GPR37L1 SDC2 EGFR FGFRL1 RIPK1 PDE1C GPR37 PLXNB2 PTPRS EDNRA ITGA1
Column: develop-150-202070-TableS6.xlsx-autocrine_MG_clod_saline-Column3
Caption: Click here for additional data file

Genes (70): PKM TFPI INHBA UBB LAMB2 AGRN UBA52 TIMP2 SPTAN1 VTN P4HB RTN4 FGF10 CNTF PTN TGFB1 PROS1 FGF18 LAMA1 CALM1 GPI FGF12 LGALS1 JAM3 UBC F8 SERPINE2 FN1 FYN HSP90AA1 APP THBS1 RSPO3 VEGFD LRPAP1 CCN1 PSAP GNAI2 LAMC1 TIMP3 VIM HMGB1 RPS27A LGALS8 VEGFC NUCB2 EGF TNC HSPG2 FABP5 MDK CALM2 ADAM9 VEGFA HAS2 CALR EFNB1 TGFB3 TGFB2 WNT5A RBP4 SLIT2 HSP90B1 COL5A1 HBEGF ADAM10 COL4A1 MFGE8 NCAM1 ADAM17
Column: develop-150-202070-TableS6.xlsx-autocrine_MG_NMDA-Column2
Caption: Click here for additional data file

Genes (65): RTN4R BAMBI CNTNAP1 F3 NCSTN ADORA1 ERAP1 ADAM17 ABCA1 ACVR1 ITGB8 ERBB2 SDC2 TNFRSF21 EPHB1 RIPK1 ITGAV TYRO3 ITGA6 PDE1C RXRA CNTN1 NOTCH1 ITGB3 PTPRS UNC5B GFRA1 ITGB1 ITGB6 GPC1 EDNRB CXCR4 LIFR ADCY8 PLPP6 S1PR1 STRA6 CD44 CD82 SORL1 ITGA2 LRP1 THY1 FZD3 SDC3 IGF1R FGFR1 EGFR ITGA1 TGFBR1 TNFRSF11B ITGB5 GPR162 ITGA3 MYLK SMAD3 KDR SDC1 PLXNB2 PTPRA AMFR GPR37 CD47 VLDLR SDC4
Column: develop-150-202070-TableS6.xlsx-autocrine_MG_NMDA-Column3
Caption: Click here for additional data file

Genes (58): INHBA CCN1 UBA52 COL5A1 HSPG2 CALR VTN UBC P4HB FN1 TNC SERPINE2 SLIT2 CALM2 MFGE8 TGFB2 HMGB1 LRPAP1 TIMP2 VEGFD PSAP NCAM1 TGFB3 EGF TIMP3 TGFB1 VIM NUCB2 MDK RPS27A GNAI2 APP HSP90B1 HBEGF ADAM9 NLGN3 UBB RTN4 LAMA1 LGALS8 GPI FYN PROS1 COL4A1 SPTAN1 LAMB2 PKM ADAM10 LGALS1 PTN AGRN JAM3 HSP90AA1 FABP5 FGF12 FGF10 CALM1 ADAM17
Column: develop-150-202070-TableS6.xlsx-autocrine_MG_clod_NMDA-Column2
Caption: Click here for additional data file

Genes (62): ITGAV TGFBR1 ITGB1 SDC1 RIPK1 ACVR1 SDC3 MYLK MTNR1B SDC2 EDNRB UNC5B ITGB3 CNTN1 CD47 FGFR1 GPR37 LRP1 PRLR PLPP6 SDC4 S1PR1 EGFR VLDLR TNFRSF21 TYRO3 KDR ERBB2 PDE1C CXCR4 SORL1 ERAP1 ADORA1 PLXNB2 GPR162 CNTNAP1 NCSTN RTN4R GPC1 CD44 PTPRS NRXN1 IGF1R NOTCH1 TNFRSF11B SORT1 FGFR3 EDNRA PTPRZ1 ITGA6 ITGB5 ITGA3 AMFR GPR37L1 ADCY8 RXRA PTPRA CDH10 LINGO1 THY1 ITGB8 ITGA1
Column: develop-150-202070-TableS6.xlsx-autocrine_MG_clod_NMDA-Column3
Caption: Click here for additional data file

Paper: PMC10730090 (part 2 of 2)
